Paper: PMC11104592
Gene lists read by software from the paper's tables and supplementary files (Rummagene). Names were converted to human gene symbols, whatever the organism studied; row order is not kept.

Column: pone.0303189.s002.xlsx-Targets_information-Targets_for_metabolites_190
Genes (181): FGF2, PTPN22, GABBR2, CHRM1, KMO, ADORA3, PTGS2, GOT2, P2RY2, ME2, SRC, BCHE, HTR7, CHRNA4, POLG, B4GALT1, GRM7, POLB, RNASE2, GPT, OGA, GABBR1, GRIK1, PTPN2, GRM3, UMPS, SLC1A2, HDAC3, SLC6A12, NEU3, EHMT2, HTR5A, TPI1, PNP, NOS1, GSK3B, KYNU, GRM4, GRM6, NEU4, GBA1, ATP2C1, RNPEP, GRIA1, CA12, HTR1D, F2, MAOB, AOC3, AOC1, DAO, AHCY, ANPEP, EGLN3, AKR1B1, HTR6, DTYMK, CA2, HRH2, PYGM, PHF8, LTA4H, GRIK5, MMP9, ADORA2A, TACR1, CTSD, EGFR, P2RY14, FHIT, MCL1, GGPS1, HRH4, GABRA6, CACNA2D1, HTR1E, HMGCR, FBP1, TYMP, DPP4, SLC22A6, TAAR1, HPRT1, KDM5C, PIM1, GRM2, SLC6A4, FDFT1, GLRA1, CAD, HRH3, SLC6A3, CASP3, CA14, LCK, FDPS, PRKACA, INMT, DRD3, HTR2B, PTPN1, MAT1A, NEU2, ADORA1, P2RX1, OAT, TK1, GFPT1, CPA1, CHRNA7, P2RY6, GLUD1, GRIA2, SLC6A2, GAPDH, HEXA, ARG2, GRIK3, PDCD4, CA9, EGLN1, GOT1, HEXB, HTR2A, CA1, HAO1, GRM8, RNASE1, FUCA1, KDM2A, MMP2, KDM4E, ST6GAL1, HTR1B, GRM1, CYP2A6, MME, ADA, ENPEP, TK2, TH, OGT, GAA, OTC, GATM, DDO, HSPA5, ODC1, SLC1A1, FYN, HTR1A, SLC6A18, ADH1B, HTR2C, P2RY1, PTGS1, GRIK2, MAPK1, HCAR2, DRD2, CPB2, HRH1, HTR4, ADK, ACLY, CSNK2A1, IDO1, POLA1, KDM4C, EHMT1, HSPA8, DRD1, TYMS, DUT, ABAT, ADH1C, CDA, P2RY4, PEPD, GRIA4, GABRA1

Column: pone.0303189.s002.xlsx-Targets_information-targets_for_male_infertility_3189
Genes (2086): ENO1, LYVE1, PNPLA3, CTNNB1, NOS3, ADAMTS16, CASP1, HGF, LZTFL1, GBA1, AKT2, STAT4, RPGR, TUSC2, SPANXA2, BMAL1, SALL4, ZPBP, PIWIL1, SREBF1, TAF7L, RUNX1, XRCC1, PRMT6, NLRP5, GSTM2, ADORA1, MTHFR, MAPK3, HBA1, SPP1, EP300, DEFB130A, LGALS4, SPATA16, PRKAR1B, NHLH2, PROP1, AHI1, JUN, ALMS1, DNM2, TMEM216, SPAG11B, CD14, NCOA1, POU1F1, GSTT1, PROK2, F2RL1, AFP, GSTM1, SOCS1, SOX4, GNLY, EYS, FGF1, CNBP, MORC4, F13A1, SLC17A5, JAK2, SLC9A3, PGAP1, PEX10, POR, SYCP2, MPZ, TCTN1, CHGA, TMCO1, VIM, TG, BPY2C, KIT, BMP7, CYP1B1, MTPAP, CCNA1, ITGAV, AIP, CD8A, EZH2, ZFX, DYNC2I2, ERAL1, PRM1, CRYAB, KASH5, IL1B, CDY1, DDX3Y, SCNN1G, PSMD12, PLG, NOS2, TBX1, NCOA5, CEACAM6, ACTG1, TGM2, FHL5, NDN, CCDC28B, DGCR8, IL33, PICK1, LSM7, RPL10, MSMB, SDCCAG8, SAMD9, CFAP47, SLX4, ATXN2, TGIF2LX, BMP4, RAD51D, GK, TSKS, TEX101, CDK6, IFNA1, VWF, CKM, PIK3CG, ABCA4, HOXD13, SPAG17, CAV1, C3, NME1, NR1H4, IRF4, BGN, RAG1, BBS7, YBX2, ADRA1B, IL18, GSN, RAD54L, DEFB1, SLPI, SDHB, SGK1, LARS2, ARMC2, BRD2, MAP1B, APOE, CREBBP, DLX3, DNAAF6, GPT, XPA, CNOT7, CACNA1F, GC, TLR9, EMD, ENO4, VCX, AKR1B1, CDC20, MFGE8, KLK4, PCNT, NRF1, DPYD, HOXA10, KEAP1, GRM5, KIF7, SPAG8, ATXN3, LHB, CXCL8, ICOSLG, HP, ACTB, UTY, IRF1, PRB3, SPATA46, DNHD1, CSF3, AREG, FN1, SMAD2, FSIP2, BMPR1B, FLRT3, IL23R, SCARB1, PRKN, SDHD, DLK1, ACTL9, SOHLH2, CFAP74, SSTR2, PRDX5, TYK2, SYNJ1, RPL5, SPAG1, STAT3, HYDIN, SH3BP2, PRDX1, FUZ, G6PD, STK10, ERCC1, GPX3, LRP2, CDK2, THPO, OPTN, MTRF1, DDX25, MAGEB4, DNALI1, MYC, POLR3H, BRAF, RSPH3, CCNO, PLA2G4A, BBS10, SOX9, ACTC1, ZP2, CLDN14, PHB1, BAK1, VIP, MICA, GJB1, LIPE, SMARCAL1, AKR1C3, FMN2, CREB1, AVP, MBL2, RNF19A, IL1RAPL1, PDGFB, SERPINA3, MLH1, RBMY1D, PCNA, IL9, UCHL1, SRD5A2, TAFAZZIN, B2M, CLDN4, CXCL1, ALAD, EMX2, EIF4E, AZGP1, HAMP, CT55, HTR2A, NPEPPS, FLNA, TFPI, TDRD7, ELOVL2, HRAS, PORCN, RPE65, SRY, SKP2, EMC10, VDAC1, MMP3, PRKAG2, GAL, QRICH2, PRTN3, DHRS11, ADORA2A, PRLR, TNFRSF8, NAMPT, TSPY3, TSPY1, MAPK14, TDRD9, CCK, GHRHR, CXCR2, FTL, OAZ3, GOLGA2, CAT, NEFH, BRD4, TET3, RSPH9, CLC, ITGA5, ITGB1, TXNRD2, OXT, PRRT2, IFT80, CFC1, TNFSF11, GCG, NKX2-1, HSPD1, TRAPPC3, RAD51B, RREB1, CDKN2A, SOX30, H1-7, TLR2, CCDC34, CSNK2A2, CYP27B1, TWIST1, XK, TCF7L2, HSPB1, NR1H2, ABCC8, TTC21A, SLCO6A1, LPA, PLA2G6, KHDRBS1, WDR35, ACSBG2, CLPP, HPGDS, HSD17B2, FGB, IZUMO1, KCNH2, ODF1, GRAP2, ATXN7, RPGRIP1L, DCN, IL5, TEX11, NEK1, CDAN1, WFS1, RARRES2, MYD88, ARSB, NANOS1, CC2D2A, NRG1, DNASE1, APOA4, GPER1, ATM, IKBKB, PYY, RPGRIP1, CLEC7A, MAP2K2, GLO1, CFAP52, SCNN1A, MCIDAS, MNS1, HNF1B, HCCS, C3orf62, PON2, MYH6, PSAP, AKAP3, PFN1, MAGEL2, DND1, CTBP1, CD44, ZP3, DNAH6, MTOR, NPPC, RRAS, F2, ACTL7A, EXO1, SAMHD1, UTP14C, CPE, TLR4, SEPTIN4, KDM5D, S100B, SPMAP2, SFTPD, HBB, GABRB3, ASAP1, DNAI1, SPATC1L, FANCB, TCTN2, SP3, ENG, NR2F1, KDM3A, MT-CYB, IZUMO3, MEFV, FOXA2, MUC4, TEKT2, FANCG, CATSPER2, C14orf39, MT-ND2, AMH, DPP4, PAEP, ENPP1, TNFRSF10A, AURKA, CLCN4, CDCA7L, NFKBIA, ALB, CD40LG, NLRP2, TBX5, SERPINE1, ACTA1, PSMB5, PABPC1L, SLC26A9, ROCK1, ADIPOR2, PIK3CA, NF1, PANK2, GLI3, UCP2, RB1, BNC1, MTHFD1, SST, IL1R1, PRMT7, SPA17, SPATA33, SNURF, P4HB, PECAM1, BRIP1, LAMA1, SNAI2, SECISBP2, DPF3, DDX20, PXT1, KATNAL1, LIFR, TAC3, APOL1, CA4, NODAL, CLU, MECP2, ADIPOQ, EPAS1, ACVR1, ELANE, SULT2A1, MSH4, TBPL1, TRAF6, SPARC, GRP, CACNA1H, MEST, NANOS3, FIG4, TULP1, IGFL3, MRC1, LGALS3, KLF4, GRN, CDC14A, FMR1, APOC3, GLA, CDK1, RASA2, RAD50, BRDT, FGF2, YAP1, LMNB2, BUB1B, BIRC5, SERPINA1, RRAS2, SLC16A7, IKBKG, AGT, RECQL4, HOXD11, XRCC3, KLK14, AGO2, RPTOR, MCM9, MUTYH, GH1, HSPA1A, BAX, AXL, SYCE1, HSPA5, SHBG, SQSTM1, SPACDR, HEXB, CFAP45, CYP1A1, GATM, PERP, PLAUR, IL22, DNAAF3, CD69, UBE3A, HSF1, SLC1A1, TNFAIP3, POU5F1, LAMP1, GZMB, PLK4, CDH23, PIWIL2, AMHR2, IHO1, DAZ2, TRPV1, TACR3, CFAP43, GUSB, RACK1, SLC22A5, CAPN10, POLD1, IAPP, DRD2, CFAP91, RPL10L, IFI27, DMRT3, EFCAB8, FANCD2OS, DNAH9, GBA2, BRCA1, TMEM107, WDR45, PAX8, DNAH7, HMOX1, DNAI2, AGRP, MEN1, TAC1, HSD3B2, PCBD1, HORMAD1, NCOR1, MAEL, CDKN1C, NAGLU, ODF2, SERPING1, DNAAF5, A2M, TNNI3, LEP, GSR, FGF21, CCIN, HSP90B1, DNAAF11, HBA2, BGLAP, CCNB1, ALKBH5, CLDN2, KRAS, KRT20, CRYAA, IL1RN, TXN, KCNN4, SUFU, NSMF, CYP11B1, PAFAH1B1, CYP24A1, PADI6, IFIH1, NOS1, RAD52, CASP9, SOX8, SYCP3, SPINK1, IRS1, PDE11A, NLGN3, PMS2, MFN2, HCRT, MPG, KIF9, CCR6, CAMP, CXCR1, PIK3CB, TIMP1, CFAP221, CEP19, CEP135, ATP2B4, IL17A, FH, IGFBP5, TPR, CDC45, PRY, LCOR, TAP1, FGF9, SYCP1, PDE5A, NAT2, DNMT3L, FANCA, TF, CRYGD, SPATA31A1, IL1RAPL2, DHFR, NOTCH2, HSPA4, FCGR3A, PAPOLA, EIF4G3, PDAP1, FUS, RANBP3, HTT, WT1, SOCS3, RAB23, USP9Y, BDNF, CMTM4, PROKR2, ANKRD11, ARID1B, PPP1CB, PRSS37, APOD, CCDC42, IL10, TTC12, AZIN1, GJB2, GOLGA3, GAST, EMSY, FSHR, HABP2, UCP3, CYP3A5, CMPK1, UCP1, AGTR2, HTR2C, ADRB2, BMP6, ITGA3, CBX2, TBK1, NALCN, CCDC40, AKAP1, DKK1, SLC9A1, CRX, CCND2, ZSWIM7, ESX1, NR4A2, ANOS1, PLP1, PRKCA, DAZ4, DAZ3, RNF216, NEB, IQUB, NTS, GJA1, GPX1, TFR2, XYLT1, GATA3, NUP107, AGFG1, TTC14, SOX10, TNFRSF11B, ZFP36L2, CUX1, CATSPERT, ITGA6, CST8, ABCD1, CD9, MCM7, NIPBL, DEFB4A, SERPINA6, FANCC, SOD2, DCTN1, ALPG, JAG1, CFAP298-TCP10L, BMP8A, RIT1, NPPA, STS, PKHD1, MSH2, TSPY10, RAB18, TSPYL1, ANG, XRCC5, LIG4, PDHA2, RABL2A, EDN1, AIRE, PRKX, CPT2, MYB, DYNLT1, PAGE4, SFTPC, COMP, POMC, H2AC18, ATR, SLC25A5, AMER1, PRKDC, CHEK1, CYP2D6, CYCS, GSK3B, RELN, BECN1, TAB2, RPS27A, HRG, SRC, DNAAF2, HLA-DRB1, DDX4, MRPS30, FCRL3, GCNA, NEK2, LDHC, TET2, CCNT1, HUWE1, BTD, NSUN7, TUBB, TPH1, TERB2, CYP11A1, DRC4, GAPDHS, CCL3, USP8, SMS, SRA1, SMAD4, ERCC3, ADCY10, SPAG6, CXCL10, SLC11A1, SYNGAP1, CYP2B6, MUC6, HSD11B2, HBEGF, TNFSF10, FKBP4, NCOR2, CUL7, KL, MAMLD1, KRTCAP3, HPX, AMFR, TLK1, DYNC2H1, MMP9, MIF, SCNN1B, HSPA8, MAD2L2, ACTA2, SERPINA7, HSFY2, EYA1, AFF2, CRB1, MTR, SPANXB1, ACP1, FGF17, KRT18, SFRP1, MEIOB, AQP2, EPCAM, SCT, FLCN, RNF114, PNPLA6, PSMA8, TLR3, SPEF2, TSGA10, MT-CO2, CFAP251, CTNS, HAP1, EPOR, TGFBR3, CDH2, MED13L, CTSG, CIB1, ELP1, FOXO3, H4C1, CHRNG, ARTN, FXR1, GCM2, AXIN1, GNAT3, ARG2, RASA1, SHOC2, GSTM3, ADAMTS5, HERC2, TIMP3, PACRG, WBP2NL, MAF, BMP2, DDX3X, FAS, DYNC2LI1, PHEX, CNTROB, HOOK1, ACTN4, CGB3, CALR, PON1, ALDH2, CDC25A, CXCR3, EPPIN, BICC1, CFAP69, TP63, SHOC1, RPL13A, PTPN1, CYP3A4, HSF2, AHRR, FAHD1, MGMT, RABL2B, CCL11, ODAD1, CHEK2, TGFA, ARNT, USF1, FANCI, SRGN, TP73, MBP, IGFBP3, RAD51C, ZBTB16, PTCH1, SRCAP, CDC6, HLA-E, AKAP4, SMC1A, CATSPER1, TNFRSF1A, MKKS, TFRC, ADCYAP1, VHL, HSD17B13, WNT3, ARG1, MRE11, MT-ND3, DYSF, MT-ND4, FABP4, SDC1, RET, SLC19A1, PATL2, GAS2L2, RELA, MSX1, ADRB1, CLGN, TBP, ERCC2, ANXA2, RPS4Y2, HMGA2, PTTG1, MYH11, CATSPERE, HNF1A, RPS19, RAD21L1, NCOA2, NHERF1, PMFBP1, HPS6, MED25, DMC1, MYO7A, RBMY1B, TP53BP1, GAMT, ABCB1, TRPC6, ITGB4, AICDA, SDHA, RP1, OTX2, GGNBP2, B9D1, ARL6, GPX4, KITLG, SNRPN, EHHADH, ICAM1, CYP17A1, MMP1, SCN1A, PRKD1, IL7, HDAC6, KLK3, CCL17, ATP6V0A2, CEP112, CDH1, RFWD3, NANOS2, MIP, IL13, HTR1A, CDKN3, DZIP1, GNRH1, PTK2, GDF15, SOS2, SOS1, SMARCA2, UBE2B, PLAT, CXCR4, NGF, AKT1, SMCP, CFAP70, FOXO1, THBS1, COL4A3, XRCC2, LMX1B, TRO, ALOX15, CNR1, TDRD6, ABCG5, PRC1, RHO, DRC1, EPHX1, GAS6, AMACR, ACE, SAT2, ACP3, HSPG2, SLC46A1, EEF1A2, IFT88, PARK7, CFAP418, NTRK2, SELENOP, MT-CO1, FGFR1, HECTD4, SUN5, STUB1, MSN, GADD45G, SOD1, TNXB, CD40, AKAP13, HLA-G, PUM2, ASTL, FOXP2, PRPS2, SCD5, H3-4, H2BW1, SETBP1, DRC2, CYP2C19, PSMC3IP, IQCB1, CABYR, MCM8, SHOX, ZMYND10, FGD1, CST3, MVP, MYLK, SHH, LGALS1, ATP7B, OCRL, INPP5E, ODC1, MT-ATP6, VTN, IFNA2, GNRHR, KRT8, ARID1A, CACNA1C, CEACAM5, ANK2, NPM1, CRP, UNG, HOXA11, GLI2, HLA-C, SNRPA1, ACE2, OGG1, PPP1CC, GATA4, SOX11, POC1A, TEK, ODAD3, SMAD1, MB, TUG1, NR1I2, BSG, SOHLH1, PDZK1, TWNK, RGN, GSTA1, FOS, MC2R, SEPTIN12, RSPH4A, MDM2, IRF6, MAP3K1, DNAL1, USB1, ATP7A, BPY2, TSHB, PROS1, IFT172, MYBPC3, BCL2, SERPINC1, CFAP58, PRKAA2, SMARCA4, SMCHD1, CCR7, CDY1B, PARPBP, ZMYND15, ITGA4, INHBB, SLC26A4, CEP290, MORC1, ADRB3, TMEM67, MT-ATP8, SPRY4, PPARG, PAX2, POLG, MC4R, NOBOX, RNF220, CACNA1A, MMP8, SEMA3E, HOXA13, ASTN2, IL1A, MCL1, CD36, FLNB, PSMC4, RPS6KA3, USP26, SET, PTGS1, TEP1, KNG1, ABCC2, CCL2, DKKL1, MRAS, BRWD1, PRF1, FGF7, SLC6A14, CLCN3, PLCZ1, NPY, GPC3, RHOA, NIPA1, ZDHHC24, FGF3, BCL6, S100A8, NFKB1, DPAGT1, PANX1, PRSS1, DNAJB13, TEKT3, MMP7, STAT1, U2AF1, GRB2, CCN2, NT5E, LEFTY2, TAF4B, CSF2, NOTCH1, CSF1, PMM2, FTO, LHX4, ATRX, IL12B, H3C1, MUC5B, PRY2, ZP1, FEZF1, LMNA, GDF9, PLIN1, GAA, TSC22D3, WRN, MAP3K7, TINF2, CYP1A2, SPEM1, POLR2F, MT-ND1, PIK3C2A, HPRT1, TNP1, IGFBP2, HESX1, PPP2R1A, MOV10L1, NDNF, CD79A, PITX2, ATXN1, NR5A1, NQO1, KCNJ11, TDRKH, PGK1, ITGB3, ATP6AP2, MPO, ACSL6, TIMP2, PTHLH, CD80, NDP, SETD2, TOP2A, H2AX, CCDC141, CHI3L1, LEPR, DNAH10, SLC2A1, STRA8, VCY, CCNA2, OTOF, VDAC2, PAH, RAF1, SHC1, STAG2, SLCO2A1, TP53, FOXJ1, EPHA3, AHSA1, HORMAD2, GJA4, COQ2, DHCR7, MMP14, PTH, FBXO43, MAK, NOD2, TYR, WNT9B, MSH6, AGTR1, CHRM3, PDGFRA, APOB, HFE, BBIP1, XRCC6, SPAG9, RPL26, CALCA, MAOA, PBX1, BTG4, CDC42, TGFB3, ERCC4, RFX2, IFT27, SLC6A8, MUC2, DNMT1, BRCA2, SMAD3, F2R, PTGS2, PPIG, FCGR2A, KMT2A, CASP8, SYP, RBP4, CELF1, SRD5A1, HSD17B3, ASXL3, PTS, FGF23, CFAP57, ALDH1A1, UBE2T, TNNT2, KISS1, DNAAF4, SGO2, ADAMTS1, TNFRSF1B, CD38, CFAP97D1, OCA2, CSMD1, DNMT3A, HSPA1B, TRIP13, PTEN, TOP1, PGR, HSPA4L, TEX15, MUC16, F9, STAG3, SETX, FGFR3, HIF1A, TNFSF13B, TBC1D9, LAMP2, BCR, SELP, FST, NPR2, CDK4, ALPL, DHH, NPHP1, BBS1, CFAP65, GNA15, CYP19A1, CFTR, FANCD2, CRH, INSL3, AGBL5, FANCL, THRA, IFNG, C11orf65, PRL, LBP, SGCB, CFI, ZEB1, CHD2, MMP2, VCX3A, CSN1S1, SIN3A, STK24, INS, HSD17B4, TGFB2, SPRED1, TGFBR1, ODAD2, PKD1, THRB, DNM1L, PAPPA, APOA2, IL6, GDNF, SUN3, ANGPT2, CCDC62, FATE1, NOTCH3, VAMP7, USP7, HSFY1, H6PD, INSR, PKP2, HSPA1L, PRM2, REG3A, CATIP, CTNNA1, PRKACB, SDHC, FANCM, MLXIPL, CSNK2A1, MAP2K1, IFT140, CSK, AHDC1, WDPCP, ATP2B1, NGFR, SPAG4, RNASE3, KDM6A, IGF1R, CTCFL, DAZ1, PDIA3, DAZL, SLC6A4, ADAD1, MFSD2A, DSG2, FLT1, BSCL2, KCNU1, TBC1D20, IFT74, S100A6, LIPA, NLRP3, HLA-DQB1, POLR3A, SLC34A1, ADM, SZT2, ALAS2, CHD7, CD4, STAT5A, RTEL1, LHCGR, CDC25C, PTPRC, DNAH11, CRK, ADAM2, TRAPPC11, ZNF469, PPP2R2B, TGFBR2, PDGFA, CBL, IGFALS, TNP2, LPL, EZR, FRAS1, CCND1, HLA-DQA1, EGR1, GHR, GJA3, TCF4, S100A9, MSH3, FAM20C, ITGAM, REN, DMRT1, CFAP44, RBMX, DEFB126, RYR1, XDH, NPAP1, TGIF1, MET, PDE4A, RXFP2, KIF3B, FKBPL, PATE1, CDKN1A, SOX3, ESR1, SLC2A9, GLI1, MKRN3, CD34, SELL, BLTP1, DUSP6, DNAH8, APOA1, MYH7, SLC9A8, FKBP5, PGAM4, CYP21A2, NPHP4, ATN1, ZMYM3, CYP2C9, WEE1, OPA1, MME, DNAH17, HSP90AB1, IFT20, ESR2, HDAC3, GALNTL5, IQCN, S100A1, TTR, MOK, HENMT1, TGFB1, MSH5, BMP15, POLGARF, DHCR24, SOX2, GNAO1, TBX22, TPO, F5, RUNX2, CMPK2, LTA, TSC2, PRDX6, RNF212, SP1, EGR4, RAB9B, EPO, HDAC1, MKI67, NRAS, LRRC37A2, CCR5, ARSL, STX1A, WNT7A, CETN2, FEN1, DNAAF1, PKD1L1, VPS54, DRC5, NT5C1B, PYGO2, SCAPER, IL4R, CHIT1, SPAG16, SSMEM1, E2F1, PIWIL4, ABL1, YY1, RSPH1, CHKA, BPY2B, POLR1C, CEP131, TARDBP, MKS1, SMO, XIAP, GRIP1, PINK1, PTGDS, PSMB8, CLCN2, GGT1, CD52, BARD1, FANCF, CBS, CCL4, CCL20, GJB6, RARA, HSD11B1, AIMP2, NPHS1, DYNC2I1, LDHA, CCDC39, BOLL, DCAF17, STK36, BLM, IL2, NR4A1, H3C14, SBF1, AKR1C4, TOPBP1, DNAH1, HSD3B1, ADAM17, MSL2, CLCA4, KLC1, ERBB4, MEA1, MKRN2, NR2E1, CLCN5, TTC8, ZIC3, ESRRB, POLB, SLC25A31, SPIDR, CSF1R, ABCC1, SIRT3, CEBPB, CAMK4, POLR3B, STK11, INHA, OTC, OFD1, NPC1, PML, PLK1, TUBB8, STAT6, SPATA9, SPG7, CDKN1B, BMPR1A, ERCC6, TEX9, WWOX, SNCA, ABCC11, GATA2, ADA, GAD2, SLC22A12, AGL, CRISP2, CD46, RACGAP1, CTLA4, CTSB, IFT38, AGTPBP1, VDR, RNF8, WDR19, GGCT, ADGRG2, KMT2D, SELE, LACTB, GTF2A1L, REC114, ACR, MCMDC2, CXCL12, PRDM9, FKBP6, DMPK, IL6R, GCLC, IRF3, STX2, MSR1, XPC, PALB2, DROSHA, AK7, SMN1, CKS1B, CREM, CLCN1, DNAH5, RETN, FREM2, PRKAR1A, AKR1A1, RAC1, MRPS22, HLA-B, NBN, LDLR, ODAD4, GFAP, RDH12, CALB2, DMWD, MBTPS2, USH2A, XPO1, HPSE, EGFR, CXXC1, HDAC2, LIF, EDNRA, ADIPOR1, PTPN11, VEGFA, ITGA2, HMGCR, TPM2, PDCD1, RNF4, TERT, GAPDH, IGF2, GPRC6A, PELP1, TTC29, TYSND1, VCAM1, RP2, TOP6BL, MRPS12, DAW1, FOXG1, AGER, CCNT2, IL6ST, FIGLA, DMXL2, MED12, FGF4, CETP, FGA, EVC2, PRPF31, SMN2, SLC26A3, KCNQ1, AR, HSF2BP, PIP, TRIM32, TUBA1A, GSTK1, PHGDH, PLAU, MSTN, NKX2-5, SPANXA1, LRWD1, IGF2R, GAD1, CEACAM3, NSD1, SERPINE2, SHCBP1L, MTRR, SPINK2, NRXN1, WDR11, IL17RD, FGF14, MC1R, WNT4, PLAGL1, AURKC, SSTR5, PKD2, HNRNPA1, GHRL, EFNA3, ASAP2, IL12A, HSP90AA1, HSD17B1, SPACA1, KISS1R, SLC26A8, TXNDC8, COMT, CDY2A, SFTPB, IL4, GPR143, BBS12, DCTN4, RERE, AMELX, KDR, F8, STON1-GTF2A1L, RPS27, DNMT3B, TDRD1, PNLDC1, HJV, IL23A, BFSP2, SIM1, TSSK1B, BCL2L1, DNAH2, AXIN2, TERB1, NEK10, RAB3GAP1, FGF8, ABCB4, VCP, SERPINA5, FBN1, STAR, DCC, IL11, CYP11B2, LRRK2, MLH3, CASR, DRC9, KIAA0586, SLC2A4, ARL2BP, KIF17, PIK3C2G, NPHS2, NR2F2, RPS12, FGFR2, LYZ, ABCB7, ABCA3, PPARA, CPEB1, POLG2, APOC2, XRCC4, IL37, FOXP3, SPATA6, STAT5B, VDAC3, ZMPSTE24, BBS2, RSPO1, ZNF276, GHRH, PODXL, PIK3CD, POLL, PARP1, DNAJC30, HNRNPK, SEMG1, FASLG, HARS2, RAD23B, WNT5A, AMELY, DKC1, IFT81, ABCA1, SLC6A3, IL2RA, NME8, GMNC, SPATA20, SPANXC, SPRED2, MYO6, ANXA5, PLAG1, PTPN22, SEMA3A, TLE6, DDB2, NLGN4X, ALPP, RBBP8, TRIM37, CYB5A, DPY19L2, BBS9, GALT, CS, SSX1, PTPRN, FANCE, PHF7, MUC5AC, MT-CO3, CPXM2, AHR, FSHB, HNF4A, EBF3, RBMXL2, CHUK, HS6ST1, TH, MMP13, MAP4K4, SIRT1, CCL5, RECK, IL15, KRT7, TEX14, DHX37, CASP3, SLC19A2, SPO11, GGN, KIAA1210, WEE2, TRH, CD274, TTN, LRRC8A, CGA, AQP9, CLOCK, CANX, AOPEP, IGFBP4, C2CD3, IL3, TTLL3, IGFBP1, KLHL10, OXTR, GJA5, CRHR1, CFAP300, TBC1D21, GSTP1, STMN1, TCN2, NFE2L2, VMA22, PPARGC1A, TSHR, CRISP3, ZFPM2, NF2, ACADM, PLA2G7, TSSK4, ANXA1, LTF, PRKACA, REC8, CDKN2B, NR0B1, IDO1, METTL8, DACT1, TSSK2, SPANXD, RAD51, LZTR1, NR3C1, BBS4, PPM1D, APC, ACHE, MYH9, C9orf72, BCL10, CTCF, PPP2R3C, TAS1R3, SCN5A, PIWIL3, SMPD1, KAT6B, IL7R, KCNE1, MUC1, HK1, DICER1, HLA-A, APOH, CFAP61, POLDIP2, CTSD, INHBA, NRIP1, SLC40A1, APEX1, IL2RB, GGPS1, CFLAR, CUL3, IL17F, HFM1, SEMA5B, HLA-DPB1, CP, GHSR, SYNE3, HSPA2, RBMY1A1, ERBB2, PSAT1, TJP1, EGF, EVC, VCX2, IGF1, HMGB1, PRG4, MEI1, DMD, HMGA1, HTR1B, DAZAP1, GOPC, DRD4, PAX5, TUSC1, SOX5, CCNK, LGR6, SOD3, BBS5, KRT19, PRM3, ACAN, FOXL2, DBH, FURIN, LRRC56, LCN2, NCAM1, CSTF2T, FXN, RLIM, USP9X, PRPH2, CFAP298, ABRAXAS1, M1AP, IRS2, DNAAF19, PRKG1, AHSG, LCAT, F3, MAPK1, CDK9, RECQL, CR1, GNAS, CGB5, TNF, STRC, ELN

Column: pone.0303189.s002.xlsx-Targets_information-targets_for_intersecting_51
Genes (51): HEXB, CTSD, F2, GAA, IDO1, HSPA5, NOS1, CASP3, OTC, MME, MAPK1, ADORA2A, CSNK2A1, GPT, PTGS2, SLC6A4, POLB, HTR1B, PRKACA, HMGCR, HPRT1, ADA, HTR2A, HSPA8, MMP2, FGF2, GGPS1, DRD2, SLC6A3, HTR2C, GBA1, HDAC3, DPP4, TH, ARG2, EGFR, PTPN1, POLG, MCL1, ADORA1, MMP9, AKR1B1, GAPDH, PTGS1, ODC1, HTR1A, SRC, SLC1A1, GSK3B, PTPN22, GATM

Column: pone.0303189.s003.xlsx-Sheet1-core_targets
Genes (5): PTGS2, SRC, EGFR, CASP3, GAPDH
